Source: Rummagene, which extracts columns of genes from supplementary tables. Genes are given as human symbols even where the study used another organism, and not in the table's order.

Genes (8): SMOC2, ASCL2, NOTCH1, PROM1, ALCAM, LGR5, OLFM4, POLR1A
Column: mmc3.xlsx-Sheet1-Gene_signatures

Genes (98): BAIAP2L1, TNFRSF21, TINAGL1, SPINT1, B4GALT1, EPS8L1, SMAD3, LAMB3, INAVA, MUC13, TSPAN3, ANXA11, PINK1, EFNB1, PCDH1, PTK6, USP53, RNF103, TMBIM1, CYP3A5, AHNAK, TSPAN1, RIOK3, CAMK2N1, SERINC2, TMPRSS4, ITGA2, JUP, ITGB1, ITGA3, LAMC2, PPP2CB, PLAUR, LIPH, LMO7, CDCP1, C19orf33, STK24, GBP3, COL17A1, SEMA3B, CYSTM1, KLK10, SLC44A4, UGCG, RRAS, LAMA3, CDKN2B, CEACAM5, LRP10, PPARD, CEACAM1, CDA, CD55, F11R, HRC, PTPRH, MISP, DUSP5, DSG2, CD68, SDCBP2, EZR, ITPRID2, TJP3, SNX9, ADAM9, CLIC3, ERO1A, HEBP2, CD59, GJB3, SLC6A8, BMP2, SLPI, PLEC, ARFGAP3, FLNB, EMP1, MXD1, MYH14, AHNAK2, MYOF, GPRC5A, CXCL16, TMPRSS2, RHOF, TIMP2, PRSS22, DDR1, CRB3, KRT80, TM4SF1, FA2H, CGN, SLC2A1, PDZK1IP1, ITGB4
Column: mmc3.xlsx-Sheet1-Unnamed_1

Genes (115): JAM2, RUNX1T1, MPDZ, CXCL13, LY96, COL6A2, SACS, AKT3, FGL2, TWIST1, GZMK, TNS1, CD163, SERPING1, DPT, CTSK, DCN, AKAP12, CAVIN1, IGF1, SERPINF1, HEG1, BNC2, ZEB2, CDK14, PTGDS, LHFPL6, EVI2A, COL5A2, VCAM1, BICC1, MFAP4, PALM2AKAP2, CLIC4, MYLK, SLIT2, FAP, COL6A1, CXCL12, MAF, SPARCL1, VIM, FBLN1, ENPP2, FHL1, WIPF1, GLYR1, MS4A4A, FLI1, IL10RA, GIMAP4, ECM2, GIMAP6, QKI, WWTR1, MMP2, PLEKHO1, ZFPM2, CAV1, LOX, PLXNC1, SYNE1, MEOX2, OLFML2B, TPM2, PDGFC, PMP22, SFRP1, VCAN, ANGPTL2, TNC, ASPN, CDH11, VSIG4, GREM1, TCF4, JAM3, SNAI2, CDH2, ISLR, DDR2, ZEB1, ZCCHC24, CLEC2B, CYP1B1, C1S, FXYD6, PTX3, BGN, FSTL1, SAMSN1, MRC1, FN1, CXCR4, PCOLCE, NAP1L3, CHRDL1, PTPRC, EMP3, CEP170, CRISPLD2, KCNJ8, CSF2RB, SPARC, PTGIS, MS4A6A, ITM2A, FBN1, NR3C1, CALD1, SRGN, DPYSL3, JCAD, FERMT2, CCL8
Column: mmc3.xlsx-Sheet1-Unnamed_2

Paper: PMC11379671
